Source: Rummagene, which extracts columns of genes from supplementary tables. Genes are given as human symbols even where the study used another organism, and not in the table's order.

Genes (6): FDPS, HMGCS1, HMGCR, NBEAL2, MVK, MVD
Column: 12870_2023_4536_MOESM1_ESM.xls-Supplementary_Table_11-Expression_of_transcripts_involved_in_saponin_biosynthesis_in_Platycodon_grandiflorus
Caption: They represented four different groups of treatments, each with 6 replicates. A total of 5**1**  Supplementary Material 1

Paper: PMC10675982
